Gene lists read by software from the paper's tables and supplementary files (Rummagene). Names were converted to human gene symbols, whatever the organism studied; row order is not kept.

Genes (1502): ATP6V1A, PFKL, PSMA5, APOB, PERP, NDUFS8, PAX8, PRKG2, PPARD, SHISA5, PPP1CC, PSMD1, GNA11, A4GALT, SLC1A1, CCNG1, AOC2, TGFA, KCNJ1, MGAT1, ADCY9, PLCG2, ACSS3, CLN5, KITLG, B3GNT4, AP1G1, ACSS2, NPC1, DUSP16, PDE6G, SUOX, PSMB1, NDUFB10, AKT1S1, TRMU, PIGZ, HMOX1, TNC, PHLPP2, MITF, GSTK1, STEAP3, PRLR, GOT1, CTH, MRPL20, STT3B, MBOAT7, TRPC1, FGF2, ITPR2, PSAP, CDKN1A, MAPKAPK3, CACNA1S, PLPP2, SOCS3, IL1R1, CHST10, NTF3, COL3A1, COX5B, LPAR5, VWF, NUDT19, RRM1, TAF13, LSS, ALAS1, LPAR6, SLC27A2, PNMT, RDH10, GSTO2, GNS, ABL1, CKMT1A, MMAB, GXYLT1, SUV39H1, GLYCTK, UBC, COL12A1, PPP2R3A, DGKG, ATP6V1F, THBS4, CCNE2, NFATC2, HDAC1, PDIA4, REV3L, LIPG, ATF4, B3GLCT, RAP1B, HSD17B7, B4GALT1, PLD2, NME7, INPP5A, PPP3CC, C1GALT1C1, SYNJ2, STK3, ME2, AUH, ACACB, COX10, ALPP, CHPF2, ACOX1, LAMP2, PEX14, SLC12A7, GPX8, CD14, PANK3, ITGB7, STS, FZD7, ST3GAL1, GNB2, PIP5K1A, TAF6, GPAM, PGM1, PIP5KL1, F2R, TNNC2, SLC25A5, ATP5MC3, PCYT2, TCF7L2, GPAT4, SRD5A1, SULT2B1, MAOB, GTF2F2, NDUFA10, MRI1, FZD2, PRDX1, ELN, ITGA9, ILK, LPAR4, CSF1, MGST2, ASNS, ADPGK, CPLANE1, MDM2, MRPS2, FH, SYNJ1, CTSH, THBS2, EHMT2, THRB, DGAT1, FLNA, COL5A2, MAN2B2, RPS10, PDXK, RPLP2, DUSP4, CCND1, SLC19A1, WNT3, B3GNT3, CACNG7, PHKG2, SREBF1, AMD1, BAX, PLCG1, IL7R, AMT, PIGX, ATP1B3, FTH1, AOX1, SMS, ICMT, GPX3, POLR1B, MRPL3, EFNA5, CA3, BPNT2, MET, PSMB7, PTK2, NME4, CTSZ, PTGS1, RBX1, GNAL, CAMK2A, RAP1A, PEX10, HSD11B2, MAPK12, RPL10, YWHAQ, RPL22, HBEGF, NFKB2, GTF2F1, LPIN1, COL4A4, GNG11, ROCK2, KYAT3, TAOK2, GGT6, DDOST, DGKA, INSR, IL6, ACACA, ELOVL3, TBC1D4, HIBCH, NUDT9, AK4, ATP2B1, WNT5B, MAT2A, CAMK2D, GBE1, POLR2A, PSMC5, PTGFR, SLC12A2, SAT2, CH25H, RASGRP3, RALA, NSDHL, FADS2, LTC4S, HK1, MVD, ST3GAL3, EREG, ITPKC, B3GALNT1, SLC4A2, GNA12, TAF8, MDH1, AP1S3, PDE8A, MCL1, INPP5J, NAGS, GABBR1, PSMD14, ACAT2, LYN, GBA1, ADORA2B, PIK3CD, CEPT1, NEU3, TDO2, PEX1, AKR1C1, MED1, YWHAH, GALNT6, FASN, PSAT1, HK2, LPCAT3, SLC33A1, ITGB6, SGPP2, ARSA, PSMD12, ELK4, CCNE1, GPX4, GGT1, NOTCH1, PPP2CA, PON3, KCNN4, DHCR7, LPAR2, DSE, HSD17B2, PRKCD, ACAD8, NDUFA13, RPS23, SESN1, PDGFA, ALAD, VNN2, ATP6V0E1, PPOX, CHST1, SARDH, EFNA1, SLC46A1, LAPTM4A, ATP5MC2, ITGA2, PRKG1, NDUFB7, EGF, GSTM3, LPCAT2, HSD17B8, FAHD1, LAPTM4B, B4GALT7, SEPHS1, CCND2, TPCN2, PEX6, SUMF1, LDLR, THRA, INPPL1, PTPN1, RPL3L, MAP3K7, CHEK1, GGH, ST3GAL2, TBK1, FKBP5, PYCR1, ACADVL, RASAL2, SLC9A3, AKR1C3, SEPHS2, OXSM, POFUT1, CD82, PTK2B, PHPT1, KCNMA1, PAK1, TAF7L, ABCG2, HAGH, RAPGEF2, ESR1, PTEN, VEGFB, FUT2, WNT2B, RCHY1, ALDH5A1, IFNGR1, IFNGR2, CYP2S1, SP1, CHST3, SCP2, FUCA1, MYLK, G6PC3, PSMD4, ST6GALNAC1, SIAH1, PI4KB, GSTM2, FTL, INPP4A, RENBP, LHPP, SOCS2, NADSYN1, POLD1, GPI, TF, NDUFV2, UGDH, P2RX6, TBXA2R, PHKB, PTGIS, PGAM1, NR1H3, PGM3, UPRT, PYGB, KCNJ15, AP3B1, PPIF, SDR16C5, PGM2, IDI2, TALDO1, VAMP8, CHPT1, MRAS, MRPL32, DECR2, ETNK2, POLR2C, FZD8, ZMAT3, AKR1A1, XYLT1, PIP5K1C, GAPDH, WNT3A, YKT6, POMT1, ENPP1, NDUFA7, PIGT, PGAM2, HEXD, FGFR3, MAP2K6, SMPD1, TP53I3, TRPM4, PIK3C3, NDUFB6, ECHS1, NDUFA12, GCNT2, NT5C, M6PR, POLE, CBR3, HSPA1A, RPL11, CPT1C, NGFR, ATP5F1E, ELOVL7, APIP, MTHFD2L, BCL2L11, MYLK4, URM1, UST, HYI, FOXO4, NDUFB9, C1GALT1, CSGALNACT1, ADO, TBP, RASSF1, VAV1, CA9, ITGAV, CAB39, TK1, MTHFD2, MAOA, ENTPD3, ASGR1, CD68, C2orf15, PGAM4, EPHX1, ATP2A2, DLAT, MRPL28, NT5C2, MRPL17, PSMB4, FOXO3, GTF2I, ACOX2, ARAF, DHFR2, MAPK11, MYC, WNT9A, POLR2G, GXYLT2, POLR1F, GANAB, ULK1, TSC1, B3GALT6, IFNAR2, POLR3D, SLC9A1, CNGA1, ARNT, BCAT2, COX5A, KL, LAMA3, AKR1B1, NDUFA11, KAT2B, WNT4, AACS, PTAFR, PIGQ, LEF1, HAGHL, ITGA1, CLCA2, YWHAB, GTF2H1, MBOAT1, CREB5, CDKN1B, GCLM, IGF2R, PPP2R5A, PPARGC1A, DBT, LAMP1, CAD, ALDH3A1, SETD7, IPPK, CYP7B1, UROS, ECH1, GLO1, ALPI, ALDOC, SIRT1, GGCX, IMPA2, CHKA, MRPL16, GAB2, GMPPB, AP4M1, RASGRF1, NDUFS1, HS6ST1, CAMK2G, TPK1, QPRT, KCNJ10, ALG14, POLD3, DPP4, HSD17B6, GSTM4, PPP2R2C, NR4A1, PON2, POLR3B, GTSE1, PRCP, SERPINE1, CTSS, ALG2, DHCR24, BCKDHB, CDK4, TAF12, PSTK, RPL6, DIO1, PDE1C, LAMB3, PSMD3, CACNA1E, FGF18, MEF2B, IL1R2, FLOT1, FAU, HDAC2, CAB39L, IDH3B, MED16, DGKD, PDSS2, TCF7L1, CTSB, EP300, NAGA, MARS2, ATP5F1B, GALNTL6, CPT1A, B3GALT4, LCLAT1, NFATC3, CSF3, TXNRD2, B4GALT5, NNT, UQCR11, COL17A1, PDE7B, DGKQ, PPP3CA, TAF5L, IRS1, IL1B, ITPKB, AP3D1, CAT, FECH, ACE2, PIP4K2C, COQ7, INPP5K, PLOD2, SLCO1B3, PEX3, MAP3K12, SETD2, UGP2, GCNT1, SLC1A5, PGP, CERK, PSMB8, PLPP3, DLD, LAPTM5, COL7A1, PTS, MIF, PTPRF, IL1A, GRHPR, UGCG, COX6C, EDN1, POLR2J, GIP, TPP1, CERS4, MAP3K2, ATP1B1, RPS16, PFAS, DUSP8, EARS2, ITGA7, AKT2, ATP6AP1, HADHB, POLR3H, CAMK2B, PPP1CB, MRPL12, TECR, COX6B2, GUSB, FZD1, WNT5A, IDH3G, TPH1, CDS1, PTPRR, UAP1L1, IGF1R, RELA, UGT1A6, ITGA5, PAK2, TAOK3, MGST3, ACO1, GTF2IRD1, GNAI3, FUT4, CAMK4, MYL9, NFKB1, RGL1, TLR2, PDE6D, USE1, GCNT3, PIGV, PPM1D, DTYMK, POLG2, ZMPSTE24, ADIPOR1, FDPS, UCKL1, CA13, SETD1A, ATP5MG, ATP2B4, ABCA2, MCEE, ELK1, FLNC, ACTG1, GMPPA, VASP, QRSL1, RGS9, WNT11, CMBL, MGAM, NGF, PTGES, HKDC1, MAP2K3, IDH1, ABCC1, MTHFR, RAB3A, POLA2, KYAT1, DHFR, NADK, RRAGA, JAK1, MYLK3, GATM, RAB11B, RPL36, MAN2C1, TAF5, PLAAT3, ADRB2, CANT1, MMP2, HMOX2, DERA, JAK2, WNT6, GTF2H3, NT5C3A, PFKFB2, LYPLA2, LPIN2, NPR2, HTR7, PSMA7, PIGM, G6PD, IGFBP3, RASA2, BTD, NDUFV1, FLOT2, RAPGEF4, GFPT2, GDA, CD63, ACSM5, AP4E1, MOCS3, ITGA10, SQLE, YWHAE, DOT1L, CD38, TAF9B, HMGCS1, LAMC1, NT5E, POLR2B, ANGPT1, GLA, SNAP25, FGF11, CDC37, DGAT2, PSMD13, NPR1, RAB3D, WNT7A, CYP2U1, GNAO1, PRKAG2, SOD1, ALPG, COL1A1, ABCC2, KCNJ2, COL9A3, CCNA2, ITGA6, BID, PRKAR2A, CA8, PSMC3, COL5A1, TGFB1, FZD5, CHST14, PIGK, MGAT4A, VDAC1, ACER3, CYP1A1, PLA2G15, CHST12, RPN1, FLNB, NAGPA, ACADSB, BCL2L1, SOCS1, NOS3, RPL5, ITGB4, PCCA, WNT10A, MED4, B4GALT3, PIGA, CBLC, PLA2G4E, RRAGB, ASAH2, DUSP6, EPHA2, AP3B2, LAMA2, RAB27B, HS3ST3B1, CYP2E1, PPAT, STMN1, ALOX15B, AGA, GNPTG, RPL27A, THBS3, TAF6L, PTGES3, TTF1, CCNB3, SLC2A1, ITGB8, HSP90AB1, SLC19A2, NDST1, KCNE3, PDK1, CACNG4, RASA3, UROD, LTA4H, B3GNT5, RPS20, SORBS1, IL2RG, ITGA3, NDUFS3, CCNG2, PSMA4, SSTR2, POLA1, MMP9, NOTCH3, PEX19, COX11, ECHDC1, GALNT3, VNN1, RPS27L, GFPT1, CRAT, ACLY, NDUFB11, PRIM1, TCF7, ETS1, IPMK, BDH1, LPCAT4, COL6A2, AQP1, PTPN11, AMACR, NTRK2, FOXO1, MGLL, PHGDH, CREBBP, PFKFB1, CRYL1, ACAA2, CA12, CYP1B1, POLR2L, HSPA5, RHEB, GALNT14, RPLP1, SCD5, UQCR10, PSME3, ALG11, SNAP29, TAF11, ST6GAL1, AP3S2, PTGS2, MED24, ALDH3B2, HACD1, SESN2, MRPS16, SCARB1, PDXP, XDH, PAK6, RPTOR, POLE3, DMBT1, MTR, LFNG, NMNAT3, GNAI2, MOCS1, CACNA2D1, GALM, COL1A2, SLC51A, ATP6V0D2, HSPA1L, IKBKG, EXTL2, VDAC2, PFKP, ATP6V0B, MECOM, GALNT1, KDR, NDUFA6, ADRA1B, JUN, PPP1R3C, POLR2F, CYB5R3, COXFA4, ST6GALNAC3, P4HA1, AGPAT2, FUT1, MVK, PRKACA, TIAM1, ITGA4, PSMD11, RPS15, FGFR1, NME3, PDE4C, STIM1, NRAS, SMPD4, PNPLA3, HS3ST3A1, CMPK2, PLD3, DUOX2, FGF13, PAFAH1B1, DUT, DMGDH, THEM4, BRCA1, DUSP7, CTSA, COL13A1, POLR1A, PIK3C2A, PSMD2, SORT1, ELOC, GGPS1, CYP51A1, AADAT, COL4A1, CS, ADRA1D, RAC2, CMPK1, LAMB1, INPP4B, DUSP9, TFRC, ACER2, MAN1A2, INPP1, MRPL14, MSMO1, EGLN2, HS6ST3, PDE5A, STT3A, ATIC, P2RX7, HPSE, CYP2J2, NCOA1, SLC19A3, PAK3, PLOD1, ANGPT4, SGK3, ATF2, STAT3, FBP2, MRPS11, MAP3K8, CHRM3, TYMP, DUSP3, ACSL5, HDDC3, GUCY1A2, EPHX2, TBC1D1, KSR1, RPS14, ATP5F1A, HEXA, PDGFC, LAMC2, ABCA1, EIF4B, CHST2, MRPL1, PLCD3, MRPL15, COX4I1, ATP6V1E1, CLTB, RIN1, ERCC2, SCARB2, HAAO, MGAT4B, TNF, PPARG, XYLT2, SRM, TNFRSF1A, DHODH, FN1, CERS3, TAF3, AP1M1, CACNB1, EEF2, GSK3B, ALOX5, COASY, BTC, PYCR3, POLD4, DCK, ATP6V0E2, PKM, TRPV6, ELOVL1, DNMT1, BCAT1, ALDH4A1, CUL2, PAK4, PRKAB1, MRPL23, FYN, SOAT1, ACADS, SLC25A17, HADHA, SFN, COQ3, PIK3CB, SPP1, NRG1, ALG10B, SUV39H2, ACP5, PLPP1, NAGLU, PPP1R3D, SOD2, TMLHE, RAC1, POLR3C, CSF1R, ENPP2, PSMB2, PI4K2B, PI4KA, GLUD2, FGFR2, AFDN, PFKFB4, TAB2, ST6GALNAC5, PSMB9, TIGAR, FUCA2, GYS1, GAST, CACNA2D3, ADH5, CYBB, ATP5PB, POGLUT1, EGFR, EZR, SLC11A2, TAF2, GMPR, PIGW, TIMP1, MAN1B1, HS2ST1, MAPK8IP3, TNXB, PRKAA1, PIGS, NNMT, MAPK8, RPS6KA1, POLD2, CYP26B1, IDH2, PRDX5, UQCRQ, PNPO, EXOC7, OXTR, MRPS15, RETSAT, PEX13, PPP2R1B, NDUFB2, ABAT, PDGFRB, ALDOA, COL18A1, GRB2, CDA, SERPINB5, DPM1, STIM2, GALNT4, ADSL, EPOR, PNPLA2, PKN3, PPP2R5B, MYLK2, DPYD, RPS6KA2, ELAVL1, HSD17B12, MCOLN1, ACAT1, STX2, WNT10B, RPS27A, GPAA1, NFS1, CYCS, ALG1, AK1, MAP3K1, VEGFC, RPL13A, ADORA2A, MRPS18C, AHCYL2, INPP5D, AP1B1, BBC3, NUDT16, ITPA, COL6A1, CHST11, PSMC4, CACNA1C, CLTCL1, SGSH, PTDSS1, JAK3, DGKH, STX18, PRKAR2B, HSD11B1, PRKCE, MFSD8, DVL3, SMOX, PRSS3, PIGG, TP73, ATP6V1C1, FABP6, MGAT5B, SGK1, COMT, PDE3A, GGA2, ENTPD2, GALE, CLTA, GALNS, SGMS1, SDSL, MTOR, CANX, PMAIP1, HEMK1, PFKFB3, SUCLG2, ABCC4, PPP5C, CLTC, SUCLA2, TACR1, RPL39, NCK2, CTSO, RASSF5, PIK3R3, RAB8A, DVL2, ALDH1A3, GALNT12, ST3GAL5, CYP27B1, TLR4, PPP3R1, ETHE1, BDNF, PAICS, AGPAT4, CREB3L1, DUSP5, EGLN1, TRAK2, PGK1, ABL2, SLC8A1, HSD17B10, MAPK13, SLC52A3, RYR1, GRIN2D, MAPK7, NMNAT2, NTPCR, PXMP4, PDE4B, CTNNB1, GNE, RGS2, NCOA2, MTCP1, PDHX, ADCY6, NCOR1, SPHK2, ALG5, CHEK2, MAPK3, HSP90B1, PRXL2B, RIMKLA, PPP1CA, PDHB, BDH2, MC1R, PLA2G4C, LPIN3, CACNA1I, TNFRSF10B, AGL, FGF22, COQ2, SCD, ACTB, ORAI2, NRG2, INPP5B, SGMS2, COL15A1, ATP6V0D1, SLC27A5, PDGFB, PIK3C2B, MRPL27, GALK1, PAPSS2, POLR2E, CCNB2, RCAN2, SGPL1, ENO2, STK11, TPI1, FDFT1, LAMP3, AANAT, PIK3AP1, RAF1, AK5, CYB5R2, STX6, FUT3, ACSL3, AP1M2, TYMS, SPTLC3, BPNT1, SLC5A5, RAPGEF1, FAS, GPD2, MBOAT2, HCCS, DUSP10, NR1H4, MUC7, ALG12, RPL4, ANGPTL4, TGFBR2, STK4, PXMP2, AP1S2, KYNU, CALML5, B4GALNT1, GALNT10, PIGB, TSC2, GALNT7, CERS5, ADRB1, MKNK2, DUOXA2, SETD1B, IL4R, RPN2, SHMT1, CAMKK1, DEGS1, PSMD6, UBA52, LPAR1, MOGS, P4HA2, PHLPP1, GSTA4, ITGB1, NSD2, GADD45B, MAPK1, RPS9, RBKS, RGL2, TCN2, PAFAH1B3, CACNG8, THBS1, METTL6, ENTPD4, POFUT2, ELOVL4, RPL32, GRK1, POLR1H, MED13L, CHSY1, TG, SPHK1, LIPE, FTMT, GAA, PTGER3, APRT, SAT1, MLST8, LAMA1, CTSF, AVPR1A, SLC4A5, BAAT, AASS, NAT1, TXNRD1, ELOVL5, MEF2C, CDIPT, PDE4A, IDI1, CYP24A1, TGFB2, RRM2, MAP4K4, ATP6V1H, APOC3, P4HA3, NT5M, COXFA4L2, PRKCA, KMT5B, RIMS2, DHRS3, HMGCR, GSR, DPAGT1, ACSL1, GLS, ADCY7, HPRT1, GGT7, DOLK, PDGFD, IL4I1, VAMP3, CACNA2D2, PCYOX1, PGD, PHYH, FABP4, PTDSS2, PCLO, ME1, GLB1, DNASE2, ADI1, SIN3A, CASP9, HS3ST1, DDB2, RAPGEF5, NCEH1, MPI, CYP27A1, GNA15, MAPK8IP2, HDAC3, ALG9, RHOA, CYP11A1, LAMA5, NTF4, SLC11A1, POLE4, PIP4K2A, ST3GAL4, AMDHD1, GATB, LDHD, VEGFA, BRAP, AK2, RPS5, SLC16A2, OLR1, GNG4, TBXAS1, EXT1, CPOX, MAPK10, NQO1, IFNAR1, MFNG, ATP6V0A2, RPE65, TAB1, ST6GALNAC6, PPP2R2B, RPL8, NAGK, NAPRT, PLTP, GNAS, RPL15, ARRB1, GPAT2, CA2, AGPS, PDE6A, SLC3A2, COL9A2, ITGA2B, OCRL, FGF5, RASGRP2, GNB3
Column: 41598_2017_19010_MOESM14_ESM.xlsx-LN2_vs_LN3-Unnamed_234
Caption: of each CoGE related to each 8 + 2 hallmarks. See also Supplementary Tables **7A**  Supplementary table 7A

Genes (984): PTGIR, MARCKS, PRKACA, NOP56, MMP9, PDGFRB, MAPK13, STX18, ELOC, PAK4, JAK1, PLPP1, PIK3AP1, PLA2G4C, CD274, ATP6V1H, NOS3, POLR3B, VEGFC, LAMP1, CD22, PPP3CC, CUL2, SOCS7, AMOT, ERC1, IMPA2, EDA2R, SLC9A1, ITPKB, RPS27A, CHMP6, IL1R1, NCOA2, BMS1, AMPH, DKC1, PDIA3, ICAM2, TLN2, C2, GUCY1A2, TAB1, CD9, ITGA2, UBE2J2, UBA52, RIPK1, MYLK, THY1, ATP6V0A2, ACSL3, NEDD4L, IFNGR1, MRPL23, IL20, PPP2R1B, PLCG1, TNFSF10, TUBB4B, DGKG, ATP2A2, PIP4K2C, UBE3A, INPP5K, DGKD, COL3A1, PAK1, TNC, GAR1, RPP30, RAB31, EHD4, JUN, PPP1CA, ITGAV, UTP18, COL5A2, RAPGEF4, ADRB1, RPS9, UBE4B, MED16, MITF, ERBIN, RAPGEF3, ITGA1, IFNGR2, WNT11, SH3GL1, NOP58, UTP14A, GP5, SPCS3, PVR, POLR3C, PPIL2, TNFRSF9, NCF2, NFKB1, ANAPC2, SERPINF2, TNFRSF1B, HGS, PIAS2, REXO1, ISG15, NECTIN3, NECTIN1, PIP5K1C, TFRC, CHMP5, TUBA4A, EPN2, PRKAR2B, CUL1, CARD11, STAM2, TEAD2, CLTC, SPP1, CLDN23, FGFR2, IRS1, IFNAR1, SCARB1, SDC1, EDN1, DYNC1LI1, CPT1A, XIAP, P2RY1, ALCAM, ICAM1, VCL, UBE2C, DVL3, BMP6, PLA2G4E, CD81, ITGB8, SPRY4, WWP1, ACTB, GNAI3, HSPA1A, ANAPC13, DNM2, RPS5, HLA-C, ACTN4, LAMA3, TICAM1, EZR, SRPRB, BDH2, RAP1B, STAT4, KEAP1, RAN, HEATR1, PDCD1LG2, SMURF2, AFP, MRPL28, CLTA, FBL, ZFYVE16, JAK3, PIK3C3, PLCG2, AIM2, NF2, TNFRSF21, MAP2K3, AP2S1, LAMA2, PIK3CB, HERC2, LDLRAP1, BCL3, SH3BP2, SPRY1, TUBB2B, POLR2F, PPP2CA, ATP6V0D2, TRIP12, RPLP1, CANX, RCHY1, CHMP2A, PIK3C2A, DLG4, TCF7L2, MDM2, BCL2L1, NFYC, DNM3, ATF2, IRF5, RPP25L, COLEC11, STUB1, ARPC1A, ATP6AP1, AGAP1, TNF, IFITM1, HSPG2, CFI, THBS1, NOTCH3, ACACB, TAPBP, SRP9, COL4A1, GNG4, RHOA, CAMKK1, CXCL9, VAMP3, FAS, UBE2Q1, VCAN, DGKA, TNFRSF8, F5, UBE4A, ATP1B3, MAPK10, IKBKG, HSPA1L, SH3KBP1, CISH, TNFRSF10A, IL1A, NGF, CIITA, CCR2, TNFSF13B, LAMA5, PREX1, UBE2N, POP4, OCRL, RPL27A, SPRED3, CADM1, MAP2K6, PROS1, UBA7, SPHK1, CSF1, COL6A1, PARD6B, F8, STAT6, WNT10A, ADCY9, TNFRSF10B, RPP25, LLGL1, PLAT, TNFSF9, MYL2, SAE1, GNB3, CFL1, ULK1, FZD5, TLN1, CD247, DYNC2H1, DAG1, PGAM5, MRPS2, ACAP1, CARD6, GRB2, XPO1, TNXB, MRPS16, M6PR, BID, SRPRA, ADCY6, ACTG1, ULBP2, IL2RG, HLA-E, IGF1R, IL1R2, STK11, NAT10, TEC, PDCD6IP, MRPL17, INPP5B, CD7, MRPS15, DLG1, F11R, ITGA2B, PTPN11, FHL2, EPN3, PIN1, AZI2, PFKP, EGF, TUBA1B, MRPS18C, SNF8, PLEKHO2, PRKG2, UBR5, POLR2L, STAT2, ITGA4, RABEP1, NOD2, PI4KA, CSNK1D, NFKBIB, WNT7A, CD59, MAPK11, MICB, CCR10, TUBA1C, TLR3, CTNNB1, RPS10, CYBA, RAET1G, TCF7L1, DIO1, TRAF5, TRIM37, SMAD6, IL17RA, IL1RAP, IL24, FOSL1, ARAP1, MLKL, MAPK8, RET, RHOBTB1, SRP72, PRKAG2, CXCL1, FLT3LG, FYN, CYBB, MAP3K8, ITGB1, PPP1CB, CLDN1, UBE2Q2, RPL36, EPN1, PRLR, CALML5, CREBBP, PWP2, RPL3L, MTOR, CTSB, RBX1, BAG4, MRPL15, IRF1, HERC4, TP73, ATP6V1E1, RIOK1, GNL3L, RAB11FIP2, ITPR2, NEDD4, MARCO, BCL2A1, PIK3C2B, UBA2, CSF3, PLAU, SEC61G, TAB2, GRK2, SIRPA, IL18, BRCA1, SPRED2, WNT2B, CUL3, F12, CXCL11, AFG2A, HLA-DOB, TBXA2R, MRPL27, CLTCL1, MYL9, IL17RB, DNM1, VPS37B, IL13RA2, UBOX5, NEO1, F3, RPL10, MAG, ATG12, PIK3CD, HSPA4, CCL28, NFATC2, ITGA10, EPOR, RPS16, F2R, MMP2, VAMP8, ACVR2B, CLCF1, TBXAS1, TUBA1A, WNT10B, ACSL5, ANAPC11, CDH5, WNT5B, HDAC3, RPL6, SOCS5, CDH2, PPP2R2C, MYLK4, ID2, RPS23, ATP6V0E1, DNM1L, BAX, C1R, TBK1, ITGA7, PPARGC1A, TP53BP2, IL22RA1, MED24, NCAM1, OCLN, DDB1, UTP15, RIGI, MED4, HLA-B, UBE2J1, TAB3, CREB5, CXCL12, HLA-DRB1, ITGB7, CXCL16, CD3E, RILP, UBE2L6, PRKG1, DAB2, SMAD7, CPT1C, TREM2, NFATC3, TGFBR2, VEGFA, ITGB6, LYN, CUL4B, RPL5, ATP6V1F, DDX3X, TLR1, UBE2L3, BBC3, NGFR, PRKAA1, TRIP6, CDH3, AFDN, PFKFB2, CSF1R, DGKH, FOLR1, CXCL8, NRAS, AP2A2, ACVR1B, PIP5K1A, ITGB2, SOCS6, ITPKC, TCF7, ANAPC1, RCAN2, MYLK2, IL4R, MAGI2, LAMA1, RPL11, PIP4K2A, POP7, NRCAM, GNB2, ADCY7, RNF125, PTEN, CHMP3, MRC2, THBS3, CUL4A, RAB11FIP3, RAB11FIP4, RAC1, YWHAQ, CALR, IL15RA, EHD3, CDC34, SYNJ2, HSP90AB1, RPS14, NLRP3, SQSTM1, PPP3R1, RAC2, ARAP2, SH3GL3, PTK2B, LEF1, MYC, SOCS1, ARAP3, TGFB1, FBXO2, POLR2E, INPP5A, SPRED1, ATP6V0E2, MICA, L1CAM, RPS15, ARHGEF12, TBKBP1, ITGA9, LILRB4, CX3CL1, ITCH, WDR43, IL21R, TSC2, GABARAP, FOSB, PRKAR2A, NVL, PI4K2B, TNFRSF19, IL20RB, BCL10, TNFRSF25, NFYB, ITGA6, CTNND1, CD33, SEC11A, NCF1, SEC61A1, PIAS1, NXT2, CASP7, CADM3, UBE2O, SOX2, IL20RA, CDH4, RASSF5, ASAP3, JAG1, FOXO3, MAPK3, RPL15, CLDN4, NFKB2, COL6A2, PRKCQ, LIMK2, COL5A1, PRPF19, GAB2, MRPL32, CD14, NLGN2, RPL8, HLA-DRA, HLA-DQB1, KLHL13, HUWE1, THRA, BMPR1B, MAVS, CORO1A, IQSEC1, TREX1, WNT3A, YWHAH, BCAR1, MET, GADD45B, VCAM1, SRP14, KDR, WNT3, EIF6, NEGR1, CLTB, VEGFB, CXCL2, WNT4, PTPRM, TRAF1, AXIN2, CCR7, LAMB1, ACADS, CHMP4C, DDB2, WWP2, HLA-A, NFKBIE, CD72, CBLC, ECHS1, RAF1, MEFV, CNTN1, MRPL3, CD58, MAPK1, STING1, CDC16, RAET1E, PLAUR, CNTNAP1, DNAJC6, CARD9, FN1, KITLG, PAK6, MAPK12, LAMC1, TLR6, INPPL1, TNFRSF18, CD40, IL12A, STAM, SOCS3, TUBB, ITGA3, IKBKE, PTGS1, RPL13A, DAPP1, ATP6V0D1, SLC2A1, CFD, POLR3D, MAP3K1, ACSL1, UBE2G1, NXT1, SIGLEC1, MAP3K7, JAK2, TIRAP, TNFSF14, ITGB4, PRKAB1, CFH, CAMK4, FZD7, AP2A1, BIRC2, AGAP2, ACVR1, TAP1, ATP6V1C1, C3AR1, PSME3, GRK1, MRPL1, RPS20, CXCL3, CTSS, ABAT, FZD1, WNT6, PYCARD, CGAS, CASP9, PSD4, INPP5J, EDAR, LCK, COL1A1, RASGRP2, SYNJ1, SDC3, ADIPOR1, MRPL14, CD38, IPPK, CAPN1, SMAD2, COL4A4, BIRC5, IFNAR2, CD47, CDC20, RAB11B, UBE2E3, HDAC1, LIFR, CLDN9, TNFRSF6B, RAP1A, CFB, WWC1, AP2M1, RPL22, ADRB2, HLA-DMA, FOXO1, ATP6V0B, NOB1, CDIPT, AGRN, RUFY1, PDGFA, PAK2, ARFGAP3, DYNC1I1, OTUD5, ARFGAP1, VWF, PIP5KL1, MRPL12, PTK2, ITGA5, IL6ST, GDF5, PRKCA, CNTF, FOSL2, EPS15, CD46, PTPN6, CD74, VASP, IL6, C2orf15, TFPI, INPP1, UTP14C, UBA6, RHOBTB2, FZD8, PPP3CA, C1S, POP1, ACP5, PLD2, NTNG1, GRK3, LAMC2, BMPR1A, PARP1, CLDN16, RPLP2, LY96, OSCAR, SPRY2, JAM2, FAU, YWHAE, CYCS, SDC4, NCF4, RPL4, RPL32, NFASC, LAMP2, MALT1, OLR1, RASGRP3, PAK3, ARAF, TNFRSF11B, PI4KB, INPP5D, IRAK1, ROCK2, RPP40, SBDS, EP300, ESR1, IL23A, UBE2D4, PDGFC, LDLR, CDC27, SDC2, ARPC3, PRKCE, PPP1CC, PARD6G, TLR4, FZD2, STIM1, LSG1, THBS2, MRPL16, PPP2R2B, PLPP3, BMP2, IL7R, PLA2R1, GNG11, HERC3, CCL20, MSR1, RNF7, TNFSF15, GABARAPL1, BMPR2, UTP4, MRPS11, CRB1, STAT3, SEC11C, SMAD4, CCL5, IRAK3, TLR2, DVL2, USP8, TNFRSF1A, SNAI2, MPHOSPH10, YWHAB, RPL39, MYLK3, CD86, IL1B, NCOR1, NTNG2, CCND1, GNAI2, THBD, EHD1, RPS27L, INHBB, PATJ, CFLAR, IMP3, SELPLG, AKT2, PRKCD, FBXO4, VAV1, PTGS2, RASSF6, NCAM2, ANAPC5, THBS4, WASF3, CD44, GSK3B, BIRC3, SEC62, NOTCH1, FGFR3, CDK4, HSPA5, CDH1, LTB, PSTPIP1, SERPINE1, UBE2D2, PTPRF, THRB, CD70, WDR36, JAM3, MARCKSL1, EEA1, CR2, FZR1, EHD2, G6PC3, INPP4A, TUBB2A, LBP, DGKQ, CCND2, SEC61B, ATG3, CCN2, CASP1, IL12RB2, IFIH1, EGFR, INHBE, CREB3L1, MID1, IL11, CDS1, MGRN1, PLCD3, NOL6, VPS37C, STK3, TIAM1, CDC26, INPP4B, PLPP2, CNTN2, LAMB3, GLI2, ATF4, SPCS2, FBXW7, COL1A2, PIK3R3, SOCS2, UBE2A, MRPL20, TGFB2, BPNT2, ID1, ARRB1, ELF5, WNT5A, ARHGAP35, ATP6V1A, WNT9A, RASSF1, SMAP2, ASAP1, RAB11FIP1, UBE3C, SIAH1, CXCL10, PDGFB, SPHK2, KLRC2, RELA, UBE2QL1, RHEB, GRK5, SKP1, HDAC2, XRN2, GNAS, MME, HSP90B1, PIM1, TUBB3, SERPING1, UBE2R2, POLR3H, NCK2, PPARG
Column: 41598_2017_19010_MOESM14_ESM.xlsx-LN2_vs_LN3-Unnamed_236
Caption: of each CoGE related to each 8 + 2 hallmarks. See also Supplementary Tables **7A**  Supplementary table 7A

Genes (400): PLCG1, FZD8, FZD2, ELK4, IGF1R, DDX5, PPARG, PPARD, MITF, RASA2, FZD7, HDAC1, MAF, MAPK1, MLLT3, EGLN1, CCNG1, MAPK8, BMP2K, MCL1, NFKB2, KITLG, DAPK2, PIK3CB, LEF1, PTEN, H3-5, FAS, MAPK10, DOT1L, TRAF5, SMAD2, WNT3, MMP2, CAMK2D, LAMB3, KYAT3, JUP, WNT11, NOTCH1, ZBTB17, CAMK2G, SSX1, ATP6V0D2, SIRT1, WT1, GSTM2, RASSF5, CHD4, SMO, IL6ST, SOCS1, SP1, CCND2, BID, PDGFD, CDKN2C, CREBBP, RANBP1, RBPJ, TNXB, CBLC, PAK3, HDAC6, GAB2, BIRC3, POLB, CDCA5, FLT3LG, SIN3A, PIK3CD, MYC, HMOX1, GTF2H1, FH, CDC20, CYP2E1, MET, MAPK3, H2BC17, LAMA1, TCF7, CDKN1B, SULT1A2, TGFB1, CYP1B1, CDC25A, GLI3, LAMB1, NSD2, H2BC12, ITGB7, ALDH3B2, LAMC1, PLAU, CDH1, E2F2, BRCA2, LAMA5, IL1R2, HLA-B, TMPRSS2, TIMP3, UBE3A, ALDH1A3, EYA1, BCL2L1, NGFR, RDX, SULT1A1, RBL1, H2BC21, CCDC6, CXCL8, SLC45A3, HMGA2, FGF11, TRAF1, CD14, WNT10A, TGFB2, GSTK1, TCF7L1, SMAD4, CD40, RUNX2, DAPK3, RB1, PAK1, SND1, ELK1, YWHAH, MGST3, RAPGEF1, ITGA5, SUFU, NRAS, HOXA10, ETS1, WNT5A, RELA, MAPK7, CAMK2A, MSH2, ASPSCR1, HDAC3, RAC2, CCND1, EZH2, HSP90AB1, RUNX1, HNRNPK, ETV5, EML4, BIRC5, YWHAE, ABCC1, MDM2, HLA-A, PBX1, ATF2, IKBKG, CREB3L1, CYP1A1, ADH5, PTGS2, BAIAP3, ID2, HSD11B1, STK4, FGF2, GSK3B, PRKACA, ZBTB16, VEGFA, ATF4, NCOR1, ITGAV, CAMK2B, MLH1, FGF22, APPL1, BRCA1, MYCN, PKM, PAK2, PAK4, PRKCA, FUS, ATF1, CCNE1, HOXA11, KLF3, ZEB2, EPHX1, COL4A4, PER2, VAC14, DVL3, COL4A1, FGF18, ITGA3, CHEK1, EGR3, CALML5, GSTA4, EWSR1, NFKB1, LAMA2, LAMC2, CDK14, ETV7, GSTM4, PLCG2, VEGFB, PTCH1, VIM, SERPINB5, PIM1, RAF1, MECOM, FLI1, STK36, RARA, HSP90B1, ITGA6, NKX3-1, PLAT, TPM3, CTNNB1, HLA-E, CTBP1, DUSP6, SLC2A1, PTK2, CREB5, ALK, RECK, TNC, RAC1, DLG1, PDGFB, SPRY2, ILK, LYL1, ETV4, EGLN2, GOLPH3, ITGA2, AKT2, STMN1, CEBPA, CYCS, WNT6, GLS, PMAIP1, AXIN2, BAK1, PRKCE, RAD51, MMP9, H2BC26, PTPN11, MSH3, CDKN2B, RET, WNT7A, JAK3, E2F1, ALDH3A1, PIAS2, DDB1, NCOA4, GSTO2, IGFBP3, CD44, TFG, RAP1A, LDB1, PDGFC, E2F3, PAK6, SP100, PDGFRB, XIAP, RASSF1, CCNE2, NAT1, MLLT1, ETV6, DDX3X, LAMA3, TCF3, TP63, PRCC, CCNA2, CUL2, MMP16, HLA-C, EGFR, IRS1, MEF2C, BMPR2, WNT10B, PDGFA, DNMT1, KYAT1, FGFR3, RARB, YWHAB, AR, SS18, GRB2, CYP24A1, GSTM3, WNT3A, PDCD4, PIK3R3, FGFR1, JAK1, FOXO1, FOXO3, FSCN1, HOXD10, CCR7, ZEB1, USP7, VEGFC, TCF7L2, MARCKS, MTOR, YWHAQ, CDKN1A, LMO2, NOTCH3, RAP1B, MGST2, JUN, UGT1A6, IL6, EGR2, RHOA, FGFR2, ITGB1, BCR, FGF5, CASP9, BMF, JMJD1C, RBX1, ELOC, KIF23, MSH6, ST14, STAT3, GLI2, BIRC2, WNT5B, ACTN4, PBX3, PAX8, HDAC2, SPINT1, LYN, CDK4, BAX, CD86, TGFA, GTF2H3, WNT4, RPTOR, RALA, MAD1L1, FN1, BCL2L11, THBS1, DVL2, EZR, TBP, WNT9A, CSF1R, KDM6A, ELANE, HDAC10, FZD1, ITGA2B, FGF13, KAT2B, ARNT, ATP6V0D1, ABL1, EP300, TYMP, FZD5, ARAF, BMP2, TGFBR2, WNT2B, BCL2A1, EGF
Column: 41598_2017_19010_MOESM14_ESM.xlsx-LN2_vs_LN3-Unnamed_238
Caption: of each CoGE related to each 8 + 2 hallmarks. See also Supplementary Tables **7A**  Supplementary table 7A

Genes (859): ANAPC5, SERPINE1, LTB, HMGN1, HBEGF, SERPINB3, NDUFA13, DDB1, DCLRE1C, TAF6L, ATP6V1H, ATP5F1E, IL1R1, HDAC1, EIF4G2, EGR3, GABBR1, UQCRQ, CD81, LAMA5, TAP1, LYN, BRCA2, BUB1B, DNM1, HLA-DOB, CXCL1, TG, IFNGR2, FPR2, FYN, KDELR1, PER1, LY96, CD46, TICAM1, ADAM10, COL5A1, COXFA4L2, TAF6, BID, BCAR1, PLCG1, RAC2, TAF13, H2AZ1, TNFSF13B, H2AC25, GABRA2, MAF, PPP2CA, CAMK2D, MAPK12, RPS6KA2, SEPTIN6, DLG4, CD74, TLN1, SLC18A2, RAC1, GNAI2, FN1, IL18, YWHAQ, POLR3B, YWHAE, IL4R, GNG11, UBE2L6, NCF2, PTGS2, H2AC6, PLK3, YWHAH, ITGA2B, MAOA, CCL20, ICAM1, ANGPT1, PSMD11, COL1A2, CIITA, BIRC5, CLTCL1, C1R, CD40, APOL1, IL7R, IL12RB2, TPM3, POLR2G, SLC8A1, TNFSF10, CDKN1A, TUBA1C, GNG4, RELA, ATP5F1B, HCFC1, SERPINB1, POLR2C, CDC34, FANCA, TGFB1, DSG2, NUP98, WNT3, TNFSF14, CDH2, PSMD14, EIF4G1, SDC1, GTF2IRD1, SPHK2, SAR1B, BRIP1, MACROH2A2, E2F1, IL15RA, COL4A1, NFATC3, H2BC21, CCNE2, NCF4, RILP, CACNA2D1, LMNA, XIAP, CTNNB1, TLR6, SRPK1, DNAH1, ITGB1, CAMKK1, RMI2, PDGFRB, ATP6V1C1, APBB1, PRKCE, FOXA2, LAMC1, NDUFB10, PDE7B, CAPN1, HLA-E, SMAD4, TLN2, PMS2, PDE4C, SKP1, TNF, IL23A, BNIP3, PIK3CD, EP300, UNG, CASP7, HSPA1L, ATP6V0E1, SRSF3, DYNC1LI1, FLNC, OAS3, TCF7L1, SOCS3, ATP5MC2, ANAPC11, LAMB3, IFNGR1, KRT18, EME1, SND1, ITGA6, PER3, PTPN11, INSR, BUB3, ITGB2, TUBB4B, STAT2, RHOA, CREBBP, JUP, THOP1, NFYC, MAPK8, AP2A2, CAMK2G, BIRC2, H2AZ2, EEF1D, DNAL4, NFKB2, CCND2, SEC61B, GRK2, RBPJ, VIM, ATP5MC3, NCAM2, NDUFB7, POU2F3, MAOB, GNAL, COL3A1, ANAPC2, RHOG, NDUFS3, MAPK10, HBS1L, HLA-A, HTT, RPA3, ATP5PB, PLCG2, RAB1B, CYCS, GYPC, CACNA2D3, POLR3D, IL12A, TGFB2, CR2, CDC26, POLD2, CACNG4, ATF4, PDGFA, IRAK1, HSD17B10, PKIA, PPP2R2B, NLRP3, AKT2, POLD1, PRNP, CAT, ALS2, ATP2A2, HAP1, TFAM, MYC, TGM2, FANCC, FAS, TRAF5, MRAS, CFLAR, CLTC, IFT57, RO60, PINK1, MAPK1, HNRNPUL1, PARK7, PPP3CA, NDUFA12, TUBA1B, DNAJC3, RAF1, PSMC3, UBE2J1, CLTA, IL1B, POLR2F, CD2AP, LAMC2, NDUFV1, SIRT1, NRP1, TRIM21, RAN, CFL1, CCNE1, PDE3A, EGR2, SELPLG, CD58, TCF3, H2AX, BIRC3, LSP1, STAT3, GABRE, PDGFB, PTPRZ1, TUBB3, CREB5, RAE1, CLDN9, IRS1, ATF3, VAC14, SCARB1, CACNA1S, TMPRSS2, ITGAX, IKBKE, MAPK11, ITGA9, IL1A, AP2M1, ALYREF, ITGA10, POLE4, COL5A2, FLNB, PPARG, CACNA2D2, BAX, ITGA1, PKN3, IDE, TJP1, PPARGC1A, HK1, CPE, PPP2R2C, MAD2L1, CACNA1E, UBE2G1, BMAL1, CXCL10, NDUFA10, SNRPD1, PCNA, RAG1, CSF1, PKP2, CLDN4, CLDN23, DLG1, MAP2K3, VDR, TBK1, PSMD13, HLA-DRA, PPP1R1B, SRSF2, GNB3, ARHGEF12, OAS1, PTPN6, NEDD4, PRSS3, F11R, COXFA4, ELK4, MYBL1, LRRK2, CDC27, ELK1, PSMD1, ITGA7, ATP6AP1, MED8, CFI, TAB1, TLR1, PRKAG2, SERPINB2, USP1, NDUFB2, ABL2, SERPINB9, PIK3CB, ROCK2, GRK3, SLC12A2, IFNAR1, GABRR2, NCF1, DYNC2H1, DVL3, CDK4, TLR3, HSPA5, COX5A, HDAC2, PRKG1, WNT3A, POLR3H, ILK, JAK3, KSR1, CD44, DVL2, FZD8, RPA4, SIN3A, THBS4, GNAO1, RAP1B, CD14, ACP5, NRAS, EEF1A1, POLR2E, NCAM1, ATP6V0B, TAB2, CANX, MME, TCF7, H2BC26, IL6, ITCH, MAP3K1, FZD5, MARCKSL1, PTEN, NDUFA11, NXT2, ARC, PIAS1, UBE2J2, CRTC1, NTRK2, PSMC5, DCTN4, MLH1, PRKCA, EMD, PRKG2, MAP2K6, RYR1, SRSF6, WNT5A, HK2, ITGA2, NFKBIE, GTF2I, ATP6V1F, HDAC6, CCND1, MYBL2, CDKN2B, PDE1C, SDC2, CREM, HAT1, BCL2L11, UBB, PRKCQ, ITGAV, RPA2, POLB, GNB2, UQCR10, GRIN2D, REV1, TNFRSF1B, CXCL2, ITPR2, EZR, TUBA1A, GNAS, IL11, VDAC1, CYP2E1, SREBF1, SOCS1, BDNF, STAT4, DNAI1, C1S, LAMA1, APP, CARD9, SNRPB, HTRA2, ACTB, GNA15, GJA1, TBP, CFB, MLXIP, ITGB4, TELO2, H3-5, HKDC1, UBA7, CCNA2, TP53INP1, PPP1CA, CBLC, SOCS2, MTOR, TERT, NXT1, HNF4G, AP2A1, RPA1, E2F3, ADRB1, DYNC1I1, CXCL3, NR1H3, DDX3X, THBS3, RIPK1, PSMD2, TJP2, ATP6V1A, COX6C, DNM2, RORA, MMP9, BCL2L1, MCRS1, COX5B, ATF1, SGCB, WNT2B, JAM3, FLNA, TUBB2A, BBC3, SRSF9, PALB2, CDKN1B, APOE, NDUFV2, HSPG2, PER2, CCNB2, PPP3R1, POLR2J, NOTCH1, CORO1A, ERN1, CLDN16, EIF2AK1, EEF1A2, ENTPD3, PPIF, PSMD6, ERCC1, ATP5F1A, UQCR11, TLR2, PRKACA, FOSL1, ALOX5, CLK1, ARAF, FZD7, BCL10, NDUFB9, JAM2, DMD, DAG1, KPNA1, NDUFA6, HDAC3, DSP, CFH, CXADR, COX6B2, TGFBR2, THBS2, GNAI3, RCHY1, LAMA2, TLR4, TOP3A, WNT10B, KLC3, MALT1, TNFRSF10A, CACNG7, TACR1, ITGA3, JAK1, MRC2, H2AC17, NFKBIB, CHEK1, UBE2R2, GRK5, H2BC12, CACNB1, MYH9, RAD51, DNM3, CDC16, CLOCK, WNT9A, CSF3, KAT2B, GATA3, IFIH1, ADCY7, TRAF1, PPP1CC, CAMK2B, SNCA, VEGFA, HLA-DRB1, PIK3R3, SEC61A1, MNX1, COX4I1, IFNAR2, JUN, DCTN2, PYCARD, KPNA2, ARPC1A, FOSB, RAB9A, RGS9, ITGA5, MSX2, RAPGEF3, CDC20, PPP2R1B, BHLHA15, VDAC2, HLA-DQB1, CDH1, FOXA3, CD3E, RANBP3, DDB2, SERPINB13, ARHGEF2, ATP6V0A2, FZD2, PTAFR, HCFC2, POLD3, TP73, DIAPH1, ADCY9, SMAD2, CAMK4, CAMK2A, XPO1, GNA12, ARHGEF26, SAR1A, SERPINB4, WNT7A, LBP, NOD2, WNT5B, SLC25A5, POLD4, NKX6-1, NDUFS1, SRSF7, NCK2, STAT6, ATRIP, CASP9, PRKAA1, TPM4, RSAD2, IGF1R, SPHK1, LAMP2, MAP3K7, TOMM40, PRKAB1, TPM2, SP1, JAK2, RAP1A, MAPK3, HLA-B, NDUFB11, CYBA, GSK3B, NECTIN1, POLR2L, CFD, PTK2B, COL4A4, SERPINB6, CYP27B1, GAPDH, ATP6V0D1, CEBPA, EGF, PPP3CC, FANCD2, CDKN2C, VCP, PLA2G4E, CHEK2, POLR3C, MAVS, POLE3, MYH10, SRSF1, FPR1, ATP6V0D2, ELANE, RAB9B, CASP1, TNFRSF1A, SERPING1, HSPA1A, CPSF4, SNCAIP, APH1B, MAPK13, H2BC17, LCK, CALR, TAF5L, TUBB2B, ZFP36, PSME3, YWHAB, ITGB8, WNT11, ATP6V1E1, GPR37, RPS6KA1, SEC61G, FAAP24, REV3L, RIGI, PDE4A, WNT4, MET, HES1, IL2RG, HLA-DMA, ATP6V0E2, UBE2L3, DNAH3, POLR2B, PKM, ACTN4, LEF1, NCOR2, E2F2, NRF1, TRRAP, COL1A1, MYL2, CXCL8, OCLN, PSMD4, ETS1, EEA1, C3AR1, RANBP1, GUCY1A2, POLE, ATF2, SNRPD3, DSC2, PFN1, WNT10A, PSMC4, PDIA4, TCF7L2, NUCLEOLIN, PDE8A, UCHL1, IRF1, NDUFB6, PTPRN, PIK3C3, CACNA1C, FZD1, TUBA4A, TOP3B, PLA2R1, XBP1, ITGB7, POLR2A, THBS1, NDUFS8, TUBB, PAK1, RMI1, BRCA1, ADCY6, LAMP1, IKBKG, CREB3L1, TIRAP, CD86, PPP1CB, CLTB, NFYB, RB1, CALML5, TNFRSF10B, GPS2, ANAPC1, ADIPOR1, IL21R, CACNG8, HSPA9, C2, NFKB1, ITGB6, TAF9B, BACE1, ABL1, ARPC3, CD247, ADORA2B, LAMA3, SOD1, VCL, PSMD3, GNA11, AP2S1, CTTN, F2RL1, CTSS, DOCK1, MYH14, FDPS, SP100, TAF5, SOD2, C1QBP, PDE4B, PRKCD, NFATC2, IL1R2, ARRB1, GRM3, NDUFA7, ITGA4, CXCL12, MDM2, LDLR, DNAH2, USP7, FURIN, TAF3, PTK2, HNRNPK, LAMB1, HLA-C, PLA2G4C, CCL5, EGFR, UBE2D2, WNT6, CUL1, VCAM1, HDAC10, ADORA2A, ACTG1, KLC4, GRB2, EGR1, SLC2A1, CLDN1
Column: 41598_2017_19010_MOESM14_ESM.xlsx-LN2_vs_LN3-Unnamed_240
Caption: of each CoGE related to each 8 + 2 hallmarks. See also Supplementary Tables **7A**  Supplementary table 7A

Paper: PMC5792437 (part 63 of 66)
